Paper: PMC8717385 (part 1 of 2)
Source: Rummagene, which extracts columns of genes from supplementary tables. Genes are given as human symbols even where the study used another organism, and not in the table's order.

Column: ao1c04688_si_003.xlsx-This_study_and_H_Fuller-Table_S5_Proteins_identified_and_differentially_expressed_in_the_comparison_study
Caption: ao1c04688_si_003.xlsx
Genes (1415): DCTN3, CPSF3, TRAPPC1, TNPO3, TFE3, UBA2, CCDC124, RPS27, STX12, CLDN6, LYRM4, SNRPF, RALYL, ENO2, PARD3, PDCL3, USP10, SLC2A1, DPY30, ABCE1, PTCD3, GADD45GIP1, GABARAPL2, NEFL, RPL28, GATAD2B, MAP2, CDC23, CSE1L, ELAVL4, AKR1A1, SRSF7, PREP, HRNR, SGTB, WDR47, PPM1F, SDE2, ECI2, NUCKS1, ACTL6A, PSPC1, PRMT5, KARS1, PPP1R12C, TTC38, ANXA1, VBP1, IMPA1, RNF113A, GSTCD, PDE6D, MCTS1, SMC6, ASAH1, SEC24A, UNC45A, PHOX2B, PPIG, SPCS3, GAA, AK2, ASF1B, RILPL1, GOLM1, PBX1, AUTS2, PIK3C2B, SYAP1, SRPK2, PHPT1, WDR82, RAD21, PSMD2, RPL4, SBDS, CKB, MEIS1, NLE1, GPI, PSMD5, ACY1, DDX3X, ATP5F1C, TTC5, SLC1A5, STK4, LMNA, LIMS1, LARP7, PRRC1, RTN4, MPHOSPH8, SEC13, TUBB, SCYL2, RPS19, BRIX1, SMC4, RBFOX2, RECQL, SEC23IP, NEO1, ZNF207, GTF2E1, ACYP1, H1-3, ARFGAP3, RPL38, UBQLN4, EIF4B, SNAP29, HNRNPAB, TMSB4X, MTRES1, PNN, VGF, GUSB, NSRP1, CCDC51, CHMP1B, NIPSNAP1, NAV1, HNRNPC, NEFM, EPRS1, LAMB1, PRCC, RDH13, PDLIM1, ATP5F1B, ATP9A, BLMH, DEK, PHC2, MTA2, ACLY, MMS19, DDX39A, PHYHIPL, RCC1, TAGLN3, DBI, PRKCSH, EIF3E, ISLR2, RNPEP, GPC1, SLC44A2, RCOR1, PSMC2, EEF1G, LAMP1, GCDH, PPP1R2, IMMT, CBX5, TJP1, NIT2, ARK2N, NDUFAF3, CTNND2, ALYREF, SMARCC1, SLAIN2, LSM7, HNRNPM, NUP98, SRSF5, NSF, PPP1R14B, ARF5, NOL7, ATP6AP1, ATP5PD, GIT1, SNCA, ATP6V1G1, RPS15, PGD, CCNL1, BASP1, SEC16A, BCLAF1, ATP6V1E1, IDH1, LGALS1, MTX2, POLDIP3, MRPL55, BUB3, UGP2, LAS1L, GIPC1, USF2, REPS1, TUBGCP3, IDH3B, GSS, SLTM, EIF3B, PGK2, HEXB, WNK1, UGDH, SSBP3, TXNDC9, GSK3B, GTF3C5, PIN1, PSMB7, GNG2, TTC28, YTHDF1, CHMP4A, CCT3, NTPCR, BAIAP2L1, BABAM1, ATP1B1, RCC2, CZIB, SMU1, TNS3, PGM1, HPRT1, ALDH1B1, CLTC, RBBP4, APIP, MRPS6, DPP3, FMNL2, MAP2K1, DARS1, LARS2, HOOK3, PDLIM5, VPS11, RPP30, FIP1L1, PODXL, DPYSL2, HNRNPH3, RPL17, DDX24, RAB6B, ATP5PO, UQCRFS1, HTT, LTA4H, NHLRC2, HMGA1, EHD4, MAN2B1, LANCL1, PAPOLA, SMAD4, LZIC, CORO1C, PLAA, TOX4, AGFG1, DNAJC7, XRCC5, EIF5, ARFGAP2, CFI, MFGE8, ERLIN1, TRIM28, PPP2R2A, ATP6V1D, MAT2B, SOD2, FTSJ3, DYNC1H1, TOMM34, PPIL1, ZNF738, MRPL39, DDX19A, SNRPD3, BOD1L1, HMGN5, XRCC4, SLC4A1AP, MTR, LZTFL1, NSFL1C, SNRPG, FASN, EML4, CHN1, HAT1, GNG5, DCTN2, CUL5, NDUFAF4, PPP1R7, ACACA, ATCAY, ECSIT, EPS15L1, PKM, HIP1, RPL13, SRSF6, DHODH, UBXN1, GALT, LDB1, TUBB4B, CTSD, NUP35, CFDP1, SMYD5, EPB41L2, NCBP1, CLPP, NRBF2, MIS18A, ETFA, DHX36, BCKDHB, NAGLU, RBM22, GLRX3, RRAGC, RANBP3, ARPC3, PFN1, FUBP1, CLIC4, SAP18, BCAT2, EHBP1, SAR1B, GPC4, PRPS2, NID1, CAST, C5orf22, GPX4, EHMT2, RPL23, SMC2, PTP4A1, H2BC18, PEG10, SNRNP40, TIMCC, AK3, CHD7, KRT2, PSMG2, ARCN1, VAT1, MRPS27, GID8, STAT1, IMPDH2, FAM107B, MAGED2, RPL21, VCL, NHP2, HNRNPA2B1, TPD52, PDXP, GEMIN4, SMARCE1, RCN2, CLTB, KDM3B, ITSN1, TSN, INO80C, CASP6, ALDH7A1, ABCF3, PHB2, PNP, COPB2, PPP2R1A, UQCRC1, ING1, PRPF4, BAIAP2, SF3A1, HYPK, RPL6, RTN1, TBL1XR1, SEC24D, FKBP2, PCYT1B, IPO7, PLEKHA6, NONO, MEPCE, GMPPA, SOX3, FAM221A, RBBP7, WBP11, CEP43, CWF19L2, SESTD1, MRPS33, PLRG1, RALB, ETF1, RNASEH2A, ADD3, C1QBP, RAP1GDS1, ANXA11, ZNF830, CDC37L1, USP14, SAMD4B, IMPA2, MSH6, PABPN1, NSUN2, SUPT16H, CIRBP, SAE1, EXOSC5, NOL9, QKI, TUBG1, GMPPB, PRPF19, KIF2C, OTUB1, AP2A1, EFTUD2, DAP3, CCDC43, MACROH2A1, QRSL1, SCPEP1, PRDX2, HMGB2, ALDH18A1, ZMYND8, IRF3, KAT7, PCYT2, SRPK1, BTBD17, PPIL4, ILF3, GREB1, UTP15, NCAM1, PURA, DDX50, SNX9, UBL5, RPL10, MTHFD1, HSP90AB1, HSPA12A, ATP5F1A, CLIP1, USP5, PRPF40B, FARSB, N4BP3, MLH1, HSDL2, MAPRE3, PPP1CC, CAP1, COQ5, BYSL, LRWD1, ACADS, ERP44, ITGA2, PFDN2, SYNJ1, RBMX, TOE1, INA, SNRPB2, SUOX, PANK2, PDXK, AP2B1, PPP1R14A, HNRNPUL2, TBCA, THOC3, BRCC3, MSN, CSDE1, HSPE1, WDR1, TACC2, ILK, WDFY1, ACBD7, H1-5, YES1, UCHL5, CLP1, RPS27L, CPSF6, PFAS, PSIP1, TIMM13, SDF4, RBPMS2, TSC22D3, KPNA1, RBM7, PSAP, RPL19, GTF3C4, C1orf122, MCM7, MAPKAPK2, PYGL, LYSMD1, DDX5, SOX2, CIAO2A, NENF, SGTA, STK39, RPP25, HMGA2, CETN2, PCSK1N, RBBP5, PRDX6, UMPS, PPP3CA, CWC22, YLPM1, RAB6A, BECN1, RFC5, PIK3R4, ARIH1, SRSF12, ALDOA, NIF3L1, MRPL21, WNK2, ARSB, SYNJ2BP, WDR77, DPF2, MAPT, BDH2, BSG, CALU, PPM1G, LRRC57, RPLP0, ANAPC1, RUVBL1, TRA2A, ARPC1B, PYCR2, PDCD6, EXOC8, RAVER1, C11orf58, MORF4L2, TIMM8B, CNOT1, PKP2, MED17, NFYC, YPEL5, TERF2IP, ASPH, HPDL, CETN3, AASDHPPT, STXBP1, CHERP, RAB5C, FAM50A, USP13, DDX56, PDCD6IP, HSPA4, ACTC1, NOLC1, UBXN7, CRABP2, GFUS, OGFR, KPNA3, TRMT1, HSPA9, AP3B2, NUCLEOLIN, PPAT, ARID3A, LIN7A, OSTM1, DAP, THYN1, STAG2, NRF1, MRPL15, TDP2, LAMTOR5, CCT8, RAB11B, SYT1, TRIM71, YWHAG, TOP2A, CD2BP2, DNAJC8, MACROH2A2, GMPS, H2AC21, CTNNA2, G6PD, ADD2, WBP2, IWS1, SLC2A3, GRWD1, PUM2, PTBP2, RAB10, HADHB, BAG1, NUCB1, EIF4H, PAM16, H2AX, TRIM33, LSM3, MRPS28, DPCD, IGF2BP3, GLS, BUD31, CAND1, CHMP2A, VIM, COQ9, SERPINI1, NRAS, TUBB3, H2BC12, TPM2, EIF4G3, SUMO1, SH3BGRL, SNF8, TMX3, ZMIZ1, TPMT, BTF3, POMP, XTBD1, CS, PFN2, DSP, H1-10, GNS, NDRG3, SEH1L, DAGLB, IDH2, DCP1A, CLVS1, TAGLN2, ACO2, HTRA2, CYFIP2, API5, PRPH, AP3B1, C17orf75, C1D, FABP3, IARS1, EEF2, IRF2BPL, RBMXL1, GCSH, EIF3G, EHMT1, HSPB1, RCOR3, PRTG, EDF1, EDC3, DDB1, RANBP2, AGPS, RABGAP1L, PSMC6, DFFA, DDX41, SZRD1, XPO1, RTF2, TFAM, DNAJC9, RPL23A, GNB1, MARCKSL1, LDHA, ALDOC, UHRF1, POLD2, LRPAP1, RRP15, RFC2, SEMA4C, RAB1B, TFG, NCK2, ACTR3, ACADVL, GSTK1, CTBP2, PDHA1, DNM1L, GGH, SDF2, FBLL1, HAX1, HNRNPH1, TRA2B, PLS3, MCCC2, XRN2, LIG3, HMGB3, BLVRA, SUMO2, FDFT1, NDUFS8, CAPN2, FASTKD4, SNRPC, RCN1, ENOPH1, MED30, RAB7A, ALDH9A1, FOXK1, PDAP1, ENSA, HDLBP, GSR, HMGCS1, HOMER3, UBQLN1, FAM171A2, MAP1LC3B, CCT5, ECHDC1, BAX, NUBPL, PQBP1, PSMB4, XPOT, VMA22, UBTF, TOM1L2, SHC1, SF3B3, SSBP1, CPSF7, GDI2, EIF3M, DDA1, S100A11, TXNDC17, HNRNPA0, MIX23, AKR1C1, TSG101, AGL, MCMBP, PCNP, MRPL1, AP3S2, ACAD9, PPA2, CCDC6, STOML2, EIF1AY, RBM12, PRDX4, POU2F1, SRSF1, PTK2, RAB5B, GEMIN5, FAHD2A, NOSIP, KHDRBS3, HCFC1, SRM, PLIN3, DNASE2, RPA1, SCG3, PLCB3, RPL13A, PCYOX1, SAFB, TIMM8A, RAD23A, KRT14, EIF3C, TRIP13, AHSA1, TATDN1, FAM169A, PPP4C, MTA1, RPS24, MRPL44, SDHA, BOP1, MRPL23, ADSS2, RNF40, DLGAP4, SUDS3, ZC3H15, PIK3C3, MIPEP, ASRGL1, PFDN1, CRIP2, PPIF, TFCP2, GBE1, SCAF4, GSTA4, PALM, HPCAL1, OAT, RSL1D1, UBAP2, PSMD7, POLB, MEAF6, FSCN1, NAA15, EIF4G1, MRPL12, SNX27, MXRA7, TCF25, YEATS2, GAPVD1, UBE2H, DPYSL3, VPS33A, MYL6, SRSF8, SRRT, COPS3, CDV3, APOO, CAMK2G, KRI1, TPP1, GALE, HSPA14, ARGLU1, HSBP1, PTK7, ESD, TLE4, LSR, LUC7L3, RAB21, STAT5B, SMS, ARMC6, AS3MT, CPSF1, CALD1, KRT10, SHPK, CAPG, PRPF40A, PAICS, CAP2, NUP37, EIF4E2, FKBP3, HNRNPH2, U2SURP, COX6B1, TBCE, CEP170, DCTN6, MCM2, H1-2, ANXA2, RPL36, TSFM, CTNNB1, VANGL2, DTD1, NDUFS4, GPC2, ZC2HC1A, PLBD2, CPE, ECHS1, SORBS2, ARSK, VDAC3, TPM4, GMPR2, TALDO1, NUP50, RPS18, H2AC20, EVL, CHMP4B, DNAJB11, FAM114A2, RNF41, CHCHD3, PTPRS, RAMAC, ITGA6, CPLX2, CDC73, DIMT1, CBR4, CHCHD6, DBR1, TP53I11, FLYWCH2, ACADM, FERMT2, ACTR2, SNCG, NUP155, NIBAN2, HMGB1, TARS2, IGFBP5, TIMM9, DPM1, TLN1, SERF2, TWF2, ACBD6, TOR1AIP1, PABPC4, HBG1, RANGAP1, CCT2, NDUFA6, CHTOP, EEF1A1, DIABLO, NDUFA13, NQO2, YARS1, PPP6R2, DDX20, HSPBP1, MAP2K6, MIEN1, SET, TXNRD1, RFC4, MCM3, ING5, EMC2, SAP130, TPD52L2, PRPSAP2, CDKN1B, HSPA8, MIF, RPS2, SMC3, BAG4, GTF2A1, SARNP, EPB41, AVL9, MBD3, PRKAR2B, COASY, LMNB1, HDAC1, DENR, SCLY, CENPV, POLD1, NXN, COTL1, COG5, PSMD9, NDUFB10, EXOSC4, PIN4, CAD, RPL34, LAMTOR1, LRRC40, QRICH1, FKBP5, MCCC1, GNPAT, CRABP1, NME7, NCBP2, FHL1, HNRNPD, IPO4, PRPS1, RAD23B, UBA6, CHMP1A, GM2A, GLRX, ATIC, RBM6, PSMC1, NUDT10, HSD17B10, MRPS31, NDUFS6, CASK, WASF1, UAP1, PAIP1, AHCYL2, SOD1, POLR2F, EIF5A, PPP1R8, CACYBP, PMVK, PRMT1, HNRNPR, SCAF8, RABL6, GSTM3, NOL11, KCTD15, DCD, SRP14, THUMPD1, ZMAT2, CCT4, CTNND1, RELA, BPNT1, TES, C9orf78, NME4, GSPT2, MTCL3, NUP205, SRFBP1, ACTB, ACTN1, HEBP2, RWDD4, SYN1, DDX27, MARCKS, SFPQ, SMC1A, SNAP23, SNX3, RBM3, LDHB, STUB1, NCS1, APPL1, ENO3, MAT2A, FEN1, GOT2, TOM1, RUNDC3A, CDC40, AIMP2, PCBP1, ILKAP, SWAP70, SRI, CHTF8, NUP43, CAPNS1, SNRNP200, PCNA, WDR48, PTMS, L1CAM, VPS26A, LIN28A, GAP43, APP, VCP, ONECUT2, NUBP1, RPL3, MCM4, LGALS3BP, COG2, PHF23, HYOU1, RACGAP1, FBXO22, SH3BGRL3, COPA, ATRX, HAGH, MRPL20, IGF2BP2, NUP214, GDI1, XPO7, CTPS2, UBAP2L, TPM1, TMA16, CKAP4, MANBA, DNAJC19, AGA, SNRPA, SORBS3, ADRM1, YJU2, KIF11, CRK, LIMD1, RUFY3, MRPL47, AHCY, GART, BTAF1, PPP1R12A, BCAS2, KDM1A, LRPPRC, DNAAF10, MRPL49, NDUFA8, H1-4, ARPC5, RAP1B, STRAP, VDAC1, RPL18A, CDC42EP4, ASH2L, UQCRC2, PAFAH1B3, CWC15, PSMD8, LIG1, IRGQ, C8orf82, MSH2, ATP6V1A, EMC8, UCHL1, BROX, HSD17B8, TUBA1C, ANXA3, LUC7L, SURF6, IMP3, NEBL, RAB35, TIMM44, MRPL13, MRPS5, UBA1, SETD3, PHF6, PPID, MDH2, TP53BP2, PPP2CA, HSPA5, CCNA2, TCEA1, TMSB10, SMAD2, PLEC, B2M, CROCC, INPP5B, PAF1, RSRC2, IMP4, EXOSC6, PRKRIP1, AIMP1, GPSM1, FLNC, CTSA, HGS, PCBP4, ZFYVE19, COPS6, TBL3, AP3D1, MTAP, L1TD1, CDC42, GRB2, FADS1, TRAPPC6B, SKIC3, NRCAM, CLPB, PCYOX1L, AAAS, NUP85, ATP5IF1, CCAR1, ARHGAP17, TAX1BP3, ACAT1, RBP1, FANCI, ITIH4, CGN, CTTN, CDC26, SORD, RNF181, PAWR, TPI1, PDPR, GSPT1, RRM1, KPNA2, H2BC26, PCBD1, RPL18, RBM10, METAP1, RALY, MOGS, DPYSL5, CHMP2B, SPAG7, NUP160, H2BC21, YBEY, RANBP1, RPS27A, SLC12A2, MTA3, CSTF2, CELSR2, UBE2K, CBX1, PEX14, RNF2, CCT6A, RHEB, SDCBP, TPM3, ACAT2, NACA, HSPA13, BLOC1S1, DHTKD1, PGM3, PDCD5, ABHD14B, NES, RABEP1, LLGL1, OGT, IVD, FUS, PRPF39, CTBP1, RPL35A, ACAA2, TFCP2L1, TXN, DSTN, MPP2, CDH2, DDX54, TBCB, MANF, PSMD13, NUP93, PRPF31, IAH1, CUEDC2, EARS2, FXN, SF3A2, NIPSNAP3A, MRPS26, COPS5, SRSF3, DCAF7, LRRFIP2, HDAC2, COPB1, EZR, COMMD1, MDP1, TOLLIP, EFHD2, ESYT2, LMNB2, HNRNPUL1, HDDC3, NT5DC1, CCDC50, UQCRB, AP1M1, QDPR, UBL4A, SSRP1, TMED4, SNCB, WDR18, RPS6KA3, F11R, CHMP5, EXOC7, MRPS2, EIF1B, EIF4A1, DSG2, SF3B4, CORO1A, ITGAV, NOAZFP, DNTTIP2, ELP2, ATP6V1G2, STAM, PPM1A, ERCC5, CTSB, TAGLN, UBA5, RAB3A, PA2G4, MRPL3, TXNL4A, FTH1, LSM5, DNAJA3, PSMD4, MVK, ARPC1A, DRG1, MVD, SEC24C, NUFIP2, BTF3L4, PCF11, PARVA, CPVL, ARMCX3, MEX3A, TPBG, SRSF4, TRAFD1, TNPO1, NAMPT, NUDCD3, SF1, P2RX3, NCALD, BZW2, PYCR1, WDR75, MYEF2, DCP1B, STMN1, MINPP1, DHX57, RPL11, C19orf25, RPAP3, EIF3L, VPS36, CREB1, KIF3B, ACTR1A, SMAP2, EIF3J, PMPCA, COPG2

Column: ao1c04688_si_003.xlsx-This_study_and_H_Fuller-Unnamed_1
Caption: ao1c04688_si_003.xlsx
Genes (428): H2AC21, GOLGA3, NIBAN1, GORASP2, POGLUT3, ENOPH1, ABAT, GSTM5, NOC3L, TMPO, TUBA1A, DHCR24, HYOU1, FAM50A, P3H1, TUBB2A, PLPP1, MYL6B, MTREX, TRIM28, RPL7L1, DES, PPP2R2D, CC2D1B, INPP4A, CSRP1, MMP14, WARS1, TPM1, KPNA4, SFXN5, MVP, PCYOX1, LMAN1, RAD23B, PPFIBP1, GAK, HDAC2, COPE, SMPX, EIF3E, PAICS, FBL, VANGL2, RPS4Y1, SQOR, CSTF3, BGN, SLC4A4, H4C1, SGCG, C4B, RPL35, RPL27A, ALG10, ANXA2, MRPS10, USP15, CRYZ, P4HB, SDC2, COL11A1, MYBBP1A, EPB41L3, HINT1, CALR, EBNA1BP2, CAP2, ACTG2, GSTK1, EIF2B3, P4HA1, TCOF1, CLIC4, GSTO1, PACS1, SYNE3, PALM, PDLIM7, ACOX1, KIDINS220, EIF3K, UBA1, CKM, FDPS, TRAM2, GLG1, RPL23, COL1A1, COL12A1, SRP72, PPIA, STAG1, MYL6, TBL2, ARMC9, RPS24, DDX10, DDAH1, RPL3, NCBP1, ZW10, PHYHIPL, RPLP0, PPP1R7, RPL10A, S100A11, CLU, PLOD1, PZP, ACTN1, DAZAP1, RRBP1, ACLY, CDC50A, TAGLN, MAGED4, PLOD2, CNN1, MISO1, ALDH4A1, POSTN, NUP107, MRPL45, PHF5A, SEC61A1, EPS8, TNNI2, TUBB3, COL3A1, NDUFA9, TMED2, RPS15, NUP98, TXNDC5, INTS1, GLDC, PML, IPO11, MYL1, EDF1, U2AF2, SGTA, CMPK1, ALDH1B1, RPL7A, ESYT1, ACTC1, TMF1, MAP1LC3A, RPS9, SRRM2, HDLBP, DPY30, RAB3GAP1, RPL23A, LIMS2, PCID2, UTP4, SF3A3, CHD4, CNN2, CUTA, RNF20, MTX2, SERPINH1, CNDP2, RPL15, ENPP4, MME, FBN1, ACTN2, SHC1, ANP32B, GAB1, S100B, ACSL3, FKBP14, TES, CDC42EP1, CDH11, CTSC, MYL4, RPL19, PMPCB, DGLUCY, APOBEC2, PLCD1, H1-2, RECQL, RPL37, ZYX, RPS20, TM9SF2, LRRC59, TNNT2, ARPC5, SPCS1, AHNAK, OTUB1, PCBP1, GOSR1, H1-5, FKBP10, COL14A1, ARPC1B, GATM, KDELR1, LMNA, UBE2H, LPP, RPS13, TPP1, FSD1L, TNNI1, ABCD3, UTP20, EIF2B4, CDC42BPA, DYSF, MYH8, RNASET2, CASQ2, SRL, FUBP1, EPRS1, SRPK3, NOTCH2, RRM1, CFAP157, COPA, PYCR1, RBP1, NANS, VPS35L, DAB2, ZSCAN18, RPL31, LAMA4, CAST, LHPP, TUBGCP3, MYH3, QKI, PEDS1, ARHGEF2, ATP6V0A1, RPL6, RPL10, P3H4, HDHD2, CAVIN1, CMBL, RPL24, PPIB, PDAP1, YBX1, VGF, RPL13A, ALB, ALDH6A1, MCCC1, AKR1C1, ATP2B1, DBI, MYDGF, KRT9, HNMT, RPS3A, SUN1, ATP5MG, GFAP, PFN1, GSTP1, RPS11, GSTT1, ASPH, ASNS, DTYMK, TMED10, RPS18, ARL1, TAGLN2, MOXD1, GNG12, SLC1A4, TNNT3, CKB, NCAM1, NT5E, ATXN2L, SCOC, HP1BP3, HSPB1, RAB10, PNPLA6, S100A10, TXN2, CBL, EIF4EBP1, GLS, PPA2, P4HA2, MCU, RPL35A, PRPF3, TOP1, RPS6KB2, NOP56, PMM2, ITGB4, HSPA5, RRP1, PRCP, MYO1B, RBM15B, EMC1, ALDH1L2, SH3BGRL, MANF, HEPACAM, GBP1, KDELR3, GNAZ, FERMT2, DGUOK, RPS2, SLC1A3, MYOM3, TMX3, CALU, KGD4, CALD1, CDV3, PDIA6, FTSJ3, NT5DC2, FUS, COL6A3, CLIC1, CPVL, FAM114A1, RSL1D1, RPL18A, RPS12, ALDH2, ATG5, DUT, TBC1D5, UQCRH, CNPY2, MYOF, RAB9A, SLC44A2, MAN1A2, PXDN, HSP90B1, RPL7, TSN, MAPRE1, LGALS1, POMK, IARS1, COX5A, GPX4, ENSA, YBX3, GAA, RPS6KB1, ACOT2, NUTF2, GALNT2, PGM5, CTNNBL1, CSRP2, NPC2, TNC, GAP43, EZR, PRMT1, RPL27, SPATS2L, GPX8, PEBP1, MYH9, IGFBP7, SYMPK, PKN1, RCN1, TRIM72, TWSG1, HEXB, RAI14, TMEM109, PEA15, EPHX1, ACP2, MGST3, ADGRG1, UGDH, COL5A1, MAP1LC3B, NDRG1, NEXN, ACOT9, PSMD10, YIPF5, TTN, MYL12A, GPC6, MYL11, LIMA1, PRPF19, MICU2, HSPB7, HMG20A, PDIA3, HSD17B12, BYSL, SPCS2, ASS1, COL1A2, PRPH, CD151, RPL13, POLD2, CAT, MCM6

Column: ao1c04688_si_003.xlsx-Opposite_directions-Table_S5_Proteins_identified_and_differentially_expressed_in_the_comparison_study
Caption: ao1c04688_si_003.xlsx
Genes (666): PHF6, ECHDC1, NUP214, MRPL39, CCAR1, SLC1A5, AIMP2, TOMM34, PANK2, APP, SSRP1, RAD21, ZMIZ1, SMARCC1, LIN28A, CASK, PRPF4, LTA4H, NTPCR, GALE, CPSF3, PAIP1, AHSA1, SNX27, ARMC6, ARPC3, QRSL1, FAHD2A, TXNDC17, MAT2A, ACO2, PGK2, STRAP, RFC5, UBXN7, GLS, WDFY1, STK4, MTA1, HIP1, HPDL, WDR1, RPL28, FANCI, YARS1, FASN, TRAPPC1, DCP1B, NOL9, SMYD5, PRPS2, DDX5, PARD3, GAPVD1, ENOPH1, HSD17B10, UBA6, SCLY, EHMT1, RPL18, PUM2, SMC1A, AGL, DARS1, NUP93, SRPK2, GMPPA, PTK7, BYSL, HSPA14, RPL17, DPP3, NDRG3, TUBGCP3, NOL11, EEF2, SF3B3, PHYHIPL, FDFT1, RPL23, STUB1, G6PD, SHPK, EXOSC5, GNB1, CCT2, KDM1A, RPS6KA3, NUBP1, EIF5, PPAT, IVD, RPL11, PAPOLA, CLP1, EIF4G1, NAA15, ATP6V1A, BDH2, PDCD6IP, MCM4, TXNL4A, PCF11, PRPF31, PSMB7, BUB3, ITGA6, EXOC7, SKIC3, RPL13A, THOC3, CAND1, BTAF1, XPO7, CLIC4, STK39, MIPEP, ERP44, WDR18, ARIH1, ACAD9, RFC4, CTBP2, ACTC1, MRPL20, ACTL6A, GSPT1, PDPR, ACTR3, FSCN1, SNRNP200, HMGCS1, IPO7, STXBP1, PSMD13, KARS1, TLE4, LAS1L, BAX, APIP, RANBP2, RANGAP1, PHC2, EXOSC4, CAD, DDB1, SEC24A, MRPL3, GRWD1, CTBP1, CLTC, PRMT1, MAGED2, KPNA1, ARSK, EFTUD2, IARS1, SRPK1, RRM1, AP3S2, DHX57, EMC8, AKR1A1, COPS6, TSFM, NAMPT, CWC22, QKI, BECN1, DSG2, ITIH4, MTA3, UCHL5, SLC4A1AP, SEH1L, CCT6A, CSE1L, GTF3C5, RPL13, PPID, DCAF7, HTT, COG2, PYGL, MAT2B, SMAD2, CTPS2, RELA, COPS5, GCDH, CYFIP2, NXN, PAICS, HSDL2, PSMG2, ACTR2, PPM1A, PLS3, SLC2A1, UTP15, DCP1A, RECQL, TRAFD1, ADD3, ILK, NCBP1, THUMPD1, TUBB4B, DDX19A, NUP155, PSMD8, NOL7, APPL1, ATP1B1, ITGAV, CASP6, LARS2, PIK3R4, PSMC2, LSR, YEATS2, TRIM71, EIF3L, BZW2, COPS3, MTHFD1, CDC40, MLH1, TLN1, RRAGC, C17orf75, ATIC, SNRNP40, ACTN1, EPB41, MPP2, CCT3, PKM, RNF40, BSG, CLDN6, GART, INPP5B, U2SURP, DPYSL3, ILKAP, PRTG, SMU1, DHTKD1, NSF, ARCN1, TBCE, OGFR, MCMBP, PLAA, ZNF830, IMPA2, MCM7, OGT, TFCP2L1, BOP1, TNPO1, SWAP70, PSMD2, SLC2A3, NOSIP, TNPO3, API5, TBL3, KPNA2, ADD2, EIF3M, ASF1B, COG5, ALDH7A1, SAE1, NAV1, HSP90AB1, ACAT1, GMPR2, UQCRC2, UNC45A, MRPS5, PCNA, PYCR2, VPS11, ARPC1B, XPO1, GALT, RPL19, FBXO22, GBE1, HAT1, PA2G4, RUVBL1, NIF3L1, MRPL21, TRIM33, SEC13, MEPCE, EIF5A, DDX39A, TRIM28, CORO1A, COPA, ANAPC1, LIG3, TNS3, IDH2, PDHA1, WDR48, LRWD1, PPIG, SEC24C, DDX24, AP3D1, DHX36, UBA2, GSK3B, WDR75, SUPT16H, CCNL1, RSL1D1, TMX3, YES1, PSMC1, RCC1, STAT1, SAMD4B, UBAP2, AP3B1, AHCYL2, COPG2, L1TD1, MYL6, NHLRC2, KIF11, CUL5, SEC23IP, IDH1, PRKAR2B, DIMT1, NUP43, RBBP7, ADSS2, VAT1, NIBAN2, TOE1, SRM, VCP, CPSF1, RAP1GDS1, SRRT, PLEC, PRPF19, XRCC4, HCFC1, F11R, GPSM1, GIT1, TTC28, EML4, AP2B1, ERLIN1, DBR1, WDR47, PREP, UGDH, LDB1, FKBP5, PGD, PTCD3, THYN1, FAM114A2, YBEY, EARS2, ETF1, CAMK2G, ABCE1, LDHA, PRPF39, STAT5B, EIF3B, WDR82, SMS, PPM1G, UCHL1, UBA5, MCM2, DDX3X, TOP2A, MVD, PPP2R1A, RCC2, HSPA8, PODXL, RACGAP1, CNOT1, NUP205, ATRX, SMC3, DAGLB, PRMT5, MRPL44, WDR77, RPL34, TUBA1C, EIF3E, NUP160, MAP2K6, USP10, SCYL2, ALDOA, VCL, RPS27L, HSPBP1, NUP50, PRDX6, CCT5, EXOC8, TCF25, KDM3B, ERCC5, DNAAF10, RPLP0, EIF3C, PPP1R12C, BPNT1, GDI2, KIF2C, AIMP1, AAAS, FEN1, STAG2, HNRNPUL2, PPP2R2A, RNASEH2A, SDHA, SEC24D, TP53BP2, MIS18A, RPL21, AP2A1, RPS27, RPS2, PTK2, TRMT1, AS3MT, LIMD1, RPL36, TUBG1, TARS2, GPI, RBBP4, PGM1, ECHS1, ZMYND8, FADS1, CLVS1, VPS26A, SETD3, NSUN2, AP3B2, COPB1, PLEKHA6, GTF3C4, PPP4C, FAM169A, AP1M1, CTNND1, FARSB, SMC2, LIG1, XRN2, FTSJ3, GEMIN4, LLGL1, PLCB3, NLE1, CCT8, DDX27, NME7, GPC1, POLR2F, EEF1A1, IPO4, AVL9, EEF1G, PNP, UMPS, XRCC5, UBL5, ACLY, USP14, RNF41, MTA2, CHERP, RPL10, ABCF3, TPMT, RPL38, DPCD, ACAT2, DDX56, SMC4, MCM3, LRPPRC, GNG2, HSPA4, DAP3, IGF2BP3, RPP30, OAT, PFAS, LRRC40, GSTCD, FOXK1, POLD1, SORD, TUBB3, ACAA2, RPL3, KAT7, EIF4A1, ARHGAP17, RPAP3, PDXP, PSMC6, GPC4, CDC37L1, ECI2, CORO1C, PABPC4, ELP2, RPL18A, HDAC1, RNPEP, GMPS, PCYT2, PRPS1, USP5, POLD2, GEMIN5, BCKDHB, TWF2, TSN, ADRM1, CS, MMS19, DDX54, TRIP13, EHMT2, SNRPB2, GLRX3, MSH6, PMPCA, CCT4, MSH2, ACTB, SYT1, SUMO1, IRGQ, CTNNB1, TBL1XR1, SEC16A, DPYSL2, UHRF1, DDX20, SMC6, DYNC1H1, IRF3, MTAP, NUP98, CSDE1, EPRS1, GNPAT, TDP2, RPL35A, CAP1, MVK, PKP2, NUDT10, CDC23, HDLBP, FASTKD4, EHBP1, HDAC2, ACACA, PPA2, ARPC1A, NT5DC1, NUP85, WNK1, GMPPB, GPX4, PGM3, UBA1, ILF3, AGPS, VPS33A, SOX3, QRICH1, IMPDH2, CFI, C5orf22, PSMD5, AHCY, DNM1L, HPRT1, UGP2, PPP3CA, MRPL15, ALDH18A1, DDX50, BABAM1, PFN1, SRI, UQCRC1, RPA1, BRIX1, RPL4, MCCC2, DNAJC7, USP13, RPL6, OTUB1, TFCP2, HSD17B8, SLC44A2, GSPT2, ALDH1B1, DRG1, TPBG, ALDH9A1, PIK3C3, BAIAP2L1, FERMT2, EPB41L2, CCNA2, KPNA3, GDI1, PPP1CC, DDX41, LDHB, MRPS27, PIK3C2B, MRPS2, METAP1, ITGA2, TUBB, MTR, EIF4G3, XPOT, EXOSC6, PRPSAP2, ESD, MFGE8, DSP, COPB2, RFC2, UAP1, PCBP1, SMAD4, EDC3, DSTN, MED17

Column: ao1c04688_si_003.xlsx-Opposite_directions-Unnamed_1
Caption: ao1c04688_si_003.xlsx
Genes (282): RAB3GAP1, UQCRH, SYMPK, FTSJ3, CAP2, DDX10, NUP98, RPL13A, KPNA4, MYL12A, MYH8, CTSC, EPB41L3, VGF, PPFIBP1, LGALS1, LRRC59, RAD23B, RAB10, ARHGEF2, HSPB1, SRL, MAP1LC3A, RPS15, EBNA1BP2, RPL18A, FDPS, DUT, FERMT2, EIF4EBP1, H4C1, TNC, FKBP10, GALNT2, MAN1A2, STAG1, PFN1, SPCS2, CDH11, DAZAP1, FAM50A, ATP2B1, MICU2, MGST3, RCN1, LPP, RPS3A, TXNDC5, NDRG1, TMED10, H1-2, ALB, GSTK1, TNNT3, ASS1, TMPO, SYNE3, LMAN1, BYSL, ACTN1, P4HA2, EPRS1, HYOU1, MMP14, NANS, GPX8, SUN1, TM9SF2, MYOF, CNN2, MRPL45, SQOR, GLG1, MANF, RPS18, TRIM72, MYH9, CAVIN1, APOBEC2, COL1A1, TMED2, YBX3, DYSF, HSPA5, SRPK3, KRT9, RPS6KB2, RPL23A, PCBP1, MYH3, FAM114A1, PRPF19, SPATS2L, COL1A2, RRBP1, RPS24, RPL6, GNAZ, SGCG, MCM6, CDC42BPA, PLOD2, AHNAK, GOSR1, RPL13, TBC1D5, PZP, CC2D1B, COL6A3, RPL35A, SMPX, HDAC2, RPL27A, YBX1, CNN1, ARPC5, PXDN, TTN, GORASP2, TBL2, ANXA2, ENPP4, SDC2, CALU, H2AC21, RBM15B, PLOD1, MYL4, ACOT9, P3H4, RPL31, RPLP0, COL5A1, GOLGA3, RPL7, RNF20, ATP5MG, CAST, P4HA1, ALDH1B1, RPL23, MME, DES, LAMA4, WARS1, MRPS10, RPS12, RSL1D1, FKBP14, CTNNBL1, FBN1, GSTO1, ARL1, CLIC4, IGFBP7, PHF5A, CSTF3, RPS9, EPS8, MVP, HINT1, USP15, INPP4A, COL3A1, P3H1, RPL3, NOP56, LIMA1, NUP107, ACTN2, RPS2, ZYX, NDUFA9, ACOT2, INTS1, PMM2, TRAM2, MYL11, TCOF1, PRPF3, TMX3, ACLY, TAGLN2, MYL1, COPE, BGN, S100A11, GPC6, CASQ2, UTP20, MISO1, ACTC1, CFAP157, CNPY2, SRP72, PYCR1, H1-5, AKR1C1, CKM, ALDH2, COL12A1, RPL19, CDC50A, RPL7A, TMF1, TWSG1, P4HB, RPL15, CDC42EP1, RPL24, RPL27, RPL10, KGD4, PRMT1, FUS, DAB2, MYL6, EDF1, CLIC1, S100A10, MYO1B, UBE2H, DHCR24, ENSA, PDAP1, ACSL3, EIF2B4, RPL35, TES, PDIA6, PPP2R2D, PLPP1, POGLUT3, MYDGF, MTREX, HMG20A, RPL37, PML, GSTM5, HDLBP, UGDH, TAGLN, CALR, ALG10, SERPINH1, COL11A1, SF3A3, COPA, GBP1, HP1BP3, POSTN, CSRP1, ASNS, RPS13, ZW10, LMNA, MYL6B, RRM1, ESYT1, MYBBP1A, U2AF2, TMEM109, PDLIM7, PGM5, EIF3E, RPS6KB1, LIMS2, SRRM2, CDV3, NT5E, HSP90B1, TNNI2, TPM1, CD151, TOP1, GLS, HSPB7, YIPF5, EIF2B3, NOC3L, EIF3K, RPL10A

Column: ao1c04688_si_003.xlsx-Opposite_directions-Unnamed_2
Caption: ao1c04688_si_003.xlsx
Genes (35): ALDH1B1, RRM1, MYL6, RPLP0, RPL18A, RPL10, RPL13, RPL35A, COPA, EIF3E, UGDH, PRMT1, ACTC1, PRPF19, ACTN1, TMX3, FTSJ3, CLIC4, PFN1, EPRS1, HDLBP, RSL1D1, NUP98, RPL3, RPL6, ACLY, FERMT2, PCBP1, RPL13A, GLS, BYSL, HDAC2, RPL19, RPL23, RPS2

Column: ao1c04688_si_003.xlsx-Opposite_directions-Unnamed_3
Caption: ao1c04688_si_003.xlsx
Genes (756): SSBP1, SMAP2, NCALD, GREB1, RNF113A, RDH13, PHPT1, SOX2, PTMS, TTC5, PSMD4, PURA, VGF, GOLM1, MANBA, NSRP1, PPP1R7, NONO, NDUFA8, DNAJC8, NCS1, NES, SRP14, SRSF6, AASDHPPT, MRPL47, DAP, NIPSNAP1, ING1, PABPN1, RPS19, TXNRD1, TPD52, HSPA9, HNRNPH1, TRA2B, FAM221A, VBP1, HMGA1, TOX4, ARGLU1, H1-10, GPC2, CDH2, ACBD7, HSBP1, DCTN6, TSG101, PCNP, NUDCD3, MACROH2A1, DTD1, PEG10, PDAP1, ASH2L, RAB11B, CHMP1A, ASPH, PPIL1, RNF2, BCAS2, PAFAH1B3, BCLAF1, NUCB1, HNRNPH3, LAMTOR5, CHN1, NENF, VDAC1, SH3BGRL3, IDH3B, EIF1B, RCOR1, TIMM13, SH3BGRL, NCAM1, CENPV, PPP1R12A, SMARCE1, SNRPA, CTSB, SNRPC, HDDC3, H2BC18, NRCAM, NUP35, KCTD15, RAB21, WNK2, LMNB1, PDE6D, TFAM, STOML2, ALDOC, MRPL55, FAM171A2, REPS1, H1-5, TAGLN3, NUCLEOLIN, MOGS, PSIP1, SNX9, SRSF3, HYOU1, MAPT, C8orf82, ATP5F1A, HMGN5, HNRNPR, CZIB, PRDX2, PCYOX1L, ISLR2, PHF23, SDCBP, UBE2H, ONECUT2, MAP2K1, SNCG, RPP25, PCBP4, MEIS1, USF2, LAMTOR1, LGALS3BP, RAMAC, TFE3, TERF2IP, PLEKHA6, RHEB, NDUFAF3, SARNP, PTP4A1, ARMCX3, SURF6, YWHAG, FBLL1, PEX14, MAPKAPK2, CPLX2, H2AX, LYSMD1, CHMP4B, PPIL4, PRPH, GATAD2B, YPEL5, TOM1, NDUFS6, ZC3H15, ARF5, UBQLN4, PAWR, H2AC20, NEBL, TAGLN, CHMP2B, LRRC57, RBMX, HYPK, PQBP1, TOLLIP, MORF4L2, FABP3, SFPQ, RBM6, EIF3J, DNAJA3, PCYT1B, FKBP3, PALM, CWF19L2, H1-3, PPP2CA, SRSF5, TTC38, RABL6, RANBP1, MRPL49, MARCKSL1, MED30, CLPB, EHD4, C1D, KRT14, SOD2, TALDO1, SEMA4C, RCOR3, MRPL23, PSMB4, ACADVL, EPS15L1, UBL4A, PDCD5, HAGH, WASF1, LMNB2, KRT2, LRRFIP2, ANXA1, MPHOSPH8, FLNC, HRNR, SDE2, DPM1, ZFYVE19, UBXN1, GIPC1, TPM3, CWC15, SET, ATP5F1B, HEBP2, INA, CFDP1, DPF2, NHP2, SCG3, RNF181, ANXA11, C19orf25, SRSF4, MAN2B1, LUC7L, EIF1AY, TP53I11, PMVK, SAFB, VANGL2, SZRD1, UQCRFS1, DCTN3, EMC2, MARCKS, EFHD2, CHMP5, STX12, CSTF2, RAB3A, SCAF8, LANCL1, VDAC3, FHL1, COX6B1, POLB, CHMP4A, HEXB, PDLIM1, TSC22D3, CDKN1B, TIMM44, RRP15, H1-2, DBI, ASRGL1, FUBP1, TPBG, SERF2, SCPEP1, CEP43, AGFG1, CHCHD3, PIN1, RAB35, TPI1, LMNA, PRDX4, UBAP2L, ARSB, H2AC21, DENR, RBM12, DFFA, NSFL1C, LIMS1, GADD45GIP1, CPE, CACYBP, DNAJC19, SF1, AKR1C1, CTTN, STAM, TBCA, VMA22, TCEA1, OSTM1, PSAP, RBPMS2, DNASE2, DNAJB11, SORBS2, MINPP1, CBX1, NEFM, RBM3, TIMM9, SF3A1, ENO2, PYCR1, RABEP1, MRPL1, PARVA, IAH1, PPIF, CTNND2, GRB2, MTRES1, YJU2, CTSA, COASY, SNCA, MIF, ATP5PO, FIP1L1, EVL, SDF4, LAMB1, RAB10, CAST, COMMD1, BTF3, PSMD9, RPS24, MTX2, NDUFB10, BLOC1S1, HNRNPUL1, NRBF2, GSS, PRKCSH, PLBD2, SRSF8, SLTM, LAMP1, LZIC, SRSF7, NFYC, GTF2A1, RBBP5, PPM1F, TFG, MAP1LC3B, DCD, CETN3, SF3B4, RTN1, NAGLU, XTBD1, MTCL3, CCDC50, NIPSNAP3A, TMA16, HMGA2, MAPRE3, CDV3, CHMP2A, UQCRB, TPM1, MDH2, PCSK1N, HBG1, ATP5PD, CHMP1B, CHD7, NUP37, NCK2, SUOX, NIT2, SUDS3, RABGAP1L, ABHD14B, NDUFAF4, PNN, NUP43, IGFBP5, TATDN1, CRABP2, NID1, BRCC3, BASP1, BLVRA, SRSF1, SNRPF, NRAS, SERPINI1, GLRX, CRK, H2BC21, ATP6V1G1, DCTN2, SPCS3, PAM16, TPP1, HNRNPA2B1, PBX1, GGH, CRABP1, N4BP3, MRPS26, SNF8, GUSB, GCSH, GAP43, HNRNPAB, IMP3, P2RX3, HTRA2, TMED4, PRPF40A, CPSF6, MEX3A, HMGB2, RUFY3, HNRNPD, SYNJ1, CKB, RPS15, HSPA13, VIM, PFN2, NRF1, SAP130, RAVER1, MAP2, TPM2, MRPS33, HSPA12A, KRI1, CRIP2, H2BC26, CCDC51, SGTB, PHOX2B, EIF4E2, RUNDC3A, RAB5C, MIEN1, POU2F1, RAB1B, MCTS1, RBP1, RBM7, SUMO2, RCN2, LSM3, ATP6V1E1, MRPL12, FUS, ANXA2, SGTA, COQ9, CROCC, CPVL, RILPL1, BUD31, ING5, ALYREF, CKAP4, RAD23B, CPSF7, PPP1R2, SOD1, SYN1, CLIP1, NME4, NDUFS4, TRA2A, RWDD4, PFDN1, RALB, AUTS2, ZNF207, PPP1R14B, L1CAM, TAGLN2, ATP5F1C, EIF4H, GM2A, UBQLN1, PHB2, STMN1, FKBP2, NQO2, DIABLO, SNCB, HMGB3, SCAF4, SBDS, CTSD, BAIAP2, CELSR2, SNRPD3, MYEF2, LGALS1, MRPS6, TACC2, CREB1, DPY30, C9orf78, BTF3L4, GSTM3, TOR1AIP1, AK3, NDUFA6, RANBP3, CAPN2, RPL23A, HSPB1, PPP1R14A, LZTFL1, SLC12A2, PTBP2, TOM1L2, CLPP, ACBD6, RTF2, ITIH4, AGA, RAD23A, ANXA3, TRAPPC6B, GABARAPL2, RALYL, ECSIT, PTPRS, EIF3G, TIMM8B, CALU, RBMXL1, RPS18, NOAZFP, RAB6A, ELAVL4, BAG4, TPM4, TUBB3, RAB5B, ARFGAP2, ARPC5, FXN, RSRC2, C1QBP, SF3A2, MANF, ARK2N, RAB6B, C11orf58, RAP1B, PRKRIP1, YLPM1, PLRG1, PLIN3, GTF2E1, DNAJC9, BCAT2, MBD3, MCCC1, PSPC1, EIF4B, IMPA1, EZR, HSPA5, ATP6AP1, CAP2, MACROH2A2, POLDIP3, C1orf122, CAPG, PDCD6, DPYSL5, HNRNPH2, GFUS, NACA, UBTF, TXN, LSM7, LIN7A, CCDC43, IGF2BP2, HADHB, ATCAY, GNG5, B2M, TIMCC, SLAIN2, ATP5IF1, TXNDC9, SORBS3, CGN, DHODH, IMP4, RTN4, PDLIM5, BTBD17, POLR2F, LYRM4, SESTD1, COTL1, PCYOX1, GNS, HMGB1, LSM5, KRT10, ACTR1A, TAX1BP3, ATP6V1D, CCDC6, ATP9A, FTH1, MXRA7, RBM10, RPS27A, ACY1, ESYT2, PIN4, DNTTIP2, LRPAP1, LARP7, VPS36, SYNJ2BP, TES, ZC2HC1A, SYAP1, YTHDF1, INO80C, ACYP1, TBCB, FLYWCH2, GOT2, S100A11, CAPNS1, MSN, MRPL13, ARFGAP3, CLTB, FAM107B, RBFOX2, KHDRBS3, TIMM8A, CDC42EP4, CIRBP, SDF2, SAR1B, H2BC12, TMSB10, PAF1, GSTA4, HOMER3, SPAG7, NDUFS8, ZMAT2, CDC73, MIX23, LUC7L3, PRPF40B, CCDC124, PDCL3, TJP1, EDF1, PRRC1, RCN1, WBP2, GID8, FMNL2, CHTOP, ZNF738, DDA1, CEP170, PFDN2, ENSA, HNRNPM, CUEDC2, NEO1, IWS1, HGS, CHTF8, PCBD1, CETN2, BLMH, ATP6V1G2, NUBPL, COQ5, NUCKS1, SSBP3, RALY, HPCAL1, NUFIP2, POMP, CDC42, TMSB4X, MRPS31, HOOK3, SNRPG, ACADS, DEK, UBE2K, ITSN1, RBM22, SNX3, RAB7A, CALD1, PPP6R2, CDC26, BOD1L1, CD2BP2, DLGAP4, GSTK1, ARID3A, SRFBP1, HNRNPC, MRPS28, SNAP29, SHC1, IRF2BPL, FAM50A, SRSF12, SAP18, CTNNA2, PRCC, QDPR, ENO3, MDP1, MEAF6, GSR, HNRNPA0, TPD52L2, ACADM, ASAH1, AK2, BAG1, CIAO2A, PSMD7, SNAP23, ETFA, NDUFA13, BROX, PDXK, PPP1R8, KIF3B, APOO, GAA, HSPE1, HAX1, H1-4, NCBP2, NOLC1, NEFL, CHCHD6, WBP11, CBX5, UBL5, CBR4, IMMT

Column: ao1c04688_si_003.xlsx-Opposite_directions-Unnamed_4
Caption: ao1c04688_si_003.xlsx
Genes (104): QKI, HSD17B12, ENOPH1, HNMT, GAP43, PSMD10, CPVL, HEXB, MAPRE1, OTUB1, PPIA, IPO11, TRIM28, PRCP, POMK, ABAT, LHPP, NCAM1, KIDINS220, CMBL, NUTF2, NCBP1, ACP2, CBL, TUBGCP3, SLC44A2, ALDH4A1, ITGB4, EZR, NPC2, VANGL2, UBA1, TUBB2A, GATM, ATG5, DPY30, DBI, SH3BGRL, CAT, PRPH, COX5A, DDAH1, HDHD2, CMPK1, GAK, PNPLA6, PPA2, GAB1, CLU, PMPCB, VPS35L, PACS1, FSD1L, ZSCAN18, RAB9A, SGTA, ALDH6A1, PALM, CNDP2, MCCC1, GSTT1, EMC1, ADGRG1, PCYOX1, PEA15, GFAP, SLC1A3, HEPACAM, RNASET2, PEDS1, GSTP1, CKB, TSN, ARMC9, MTX2, SLC4A4, DGUOK, GLDC, TXN2, ABCD3, ATP6V0A1, TUBB3, ACOX1, RBP1, TUBA1A, S100B, MOXD1, GNG12, PHYHIPL, PCID2, CUTA, PEBP1, CRYZ, SLC1A4, MAP1LC3B, PKN1, PLCD1, DGLUCY, SFXN5, PAICS, TPP1, MAGED4, GAA, SCOC

Column: ao1c04688_si_003.xlsx-Opposite_directions-Unnamed_5
Caption: ao1c04688_si_003.xlsx
Genes (21): DPY30, GAA, CPVL, PCYOX1, VANGL2, PALM, GAP43, MAP1LC3B, MCCC1, DBI, SH3BGRL, RBP1, CKB, PRPH, SGTA, TUBB3, TPP1, EZR, HEXB, NCAM1, MTX2

Column: ao1c04688_si_003.xlsx-Same_direction-Table_S5_Proteins_identified_and_differentially_expressed_in_the_comparison_study
Caption: ao1c04688_si_003.xlsx
Genes (59): OTUB1, LMNA, SHC1, ARPC1B, POLD2, TAGLN2, UBE2H, QKI, LGALS1, VGF, FUS, ARPC5, PHYHIPL, IARS1, TAGLN, RAD23B, TRIM28, H1-2, HSPB1, GPX4, RECQL, CALD1, CAP2, EDF1, HYOU1, H2AC21, PPP1R7, RPS18, CAST, CDV3, H1-5, SLC44A2, PDAP1, RPL23A, S100A11, GSTK1, PPA2, ASPH, TSN, FUBP1, PAICS, TES, HSPA5, FAM50A, ENSA, RAB10, PYCR1, AKR1C1, NCBP1, UBA1, TPM1, ANXA2, MANF, ENOPH1, RPS24, CALU, RCN1, TUBGCP3, RPS15
